Paper: PMC10607468
Gene lists read by software from the paper's tables and supplementary files (Rummagene). Names were converted to human gene symbols, whatever the organism studied; row order is not kept.

Column: ijms-24-15414.nxml--3a
Caption: transport inside the molecule. The full atomic charges for both compounds are given in **Table 9**  NPA charges for some atoms for the 3a and 3b, in e-, obtained using B3LYP/6–311++G(d,p)CC6C7C3C4C5C8C1C12C13C14C15C22
Genes (7): C2, C5, C7, C6, SUPT20H, TBL1XR1, C9

Column: ijms-24-15414.nxml--Unnamed_6
Genes (7): PLAC8, C7, SUPT20H, C5, C4A, C6, C3
